Gene lists read by software from the paper's tables and supplementary files (Rummagene). Names were converted to human gene symbols, whatever the organism studied; row order is not kept.

Genes (12): LRRC75A, ISCU, PIK3R4, CDH13, GCK, SLIT3, ANKRD24, SEMA6D, FAT1, BMS1, LETM2, PRKCE
Column: genes-16-00583.nxml-Table_3-Location_bp

Paper: PMC12111742
